Source: Rummagene, which extracts columns of genes from supplementary tables. Genes are given as human symbols even where the study used another organism, and not in the table's order.

Genes (217): GPC6, PCSK1, KISS1, CILK1, EIF2B3, SRD5A2, PEX6, HCCS, FGF8, PEX5, PAX2, CD96, PEX2, CYP11A1, WT1, PROK2, WNT7A, MID1, SOX3, MKS1, DHH, SOX10, ORC1, AMH, BBS2, PEX26, SOS1, NSMF, SLC29A3, PEX1, EIF2B4, HS6ST1, TP63, ANOS1, POLG, INSL3, AIRE, UBR1, PMM2, PEX3, WNT4, AMHR2, CYP17A1, HOXD13, CYB5A, NOBOX, TACR3, WDR11, RAB3GAP2, ROR2, OCRL, GNRHR, STAR, NAA10, RAB40AL, TAC3, BBS4, SLC39A4, TBX3, NSDHL, TRIM32, BRAF, BUB1B, NBN, CYP19A1, PCDH11Y, CREBBP, HPRT1, H6PD, BBS5, FREM2, CUL4B, HDAC8, EIF2B5, ATR, ERCC8, FGFR1, WNT5A, BLM, ARID1B, SOX2, POF1B, NR0B1, AKR1C4, DMRT3, DOCK8, USP9Y, USP26, MTM1, PRKAR1A, GATA1, FGD1, FLNA, RAB23, PITX2, DDX3Y, HSD17B4, BRCC3, LHB, OFD1, INPP5E, TSPYL1, DMRT2, CFTR, LHCGR, INSR, LMNA, RAF1, BBS9, KLHL4, PROKR2, DGKK, DMRT1, HSD3B2, CHRM3, EIF2B1, HFE, MAMLD1, OPHN1, EIF2B2, FOXL2, SF3B4, EBP, EIF1AY, GATA4, MECP2, CDKN1C, BBS12, IGSF1, CHD7, NR3C1, MBTPS2, HSD11B1, PSMC3IP, AKR1C2, PTPN11, KIF7, PAPSS2, LEP, MED12, ALX4, PEX14, CUL7, BRWD3, STRA6, WNT3, GK, PEX12, ARL6, SEMA3A, STK11, BMP15, RXFP2, FIGLA, ALMS1, SOX9, WDPCP, NOTCH2, MTCP1, KISS1R, GLI3, RET, HARS2, AGPAT2, TBCE, MAP2K1, SRY, TMEM67, NR5A1, FMR1, BBS10, ARX, SMS, CBX2, GHR, DIAPH2, DHCR7, POR, POLR3A, FGFR2, NRAS, CYP11B1, GNRH1, FSHB, MAP3K1, KRAS, CEP290, TSHR, DCAF17, TTC8, EVC2, SEMA3E, GNAS, AR, BSCL2, BMP4, EVC, PHF6, RECQL4, RSPO1, KDM5C, MKKS, FSHR, HOXA13, IRF6, ATRX, LEPR, UPK3A, FRAS1, IRX5, BBS7, BBS1, HSD17B3, RIPK4, BMPR1B, ZBTB16, KDM5D
Column: 12881_2016_286_MOESM1_ESM.xlsx-Additional_file_1-Additional_file_1_Genes_associated_with_disorders_of_sex_development_DSD

Genes (8): AR, CYP17A1, SRD5A2, GK, NR5A1, CHD7, NR0B1, SRY
Column: 12881_2016_286_MOESM6_ESM.xlsx-Additional_file_6-Unnamed_1

Paper: PMC4791760
